Source: Rummagene, which extracts columns of genes from supplementary tables. Genes are given as human symbols even where the study used another organism, and not in the table's order.

Genes (13): NF1, EGFR, FUBP1, PIK3R1, BRAF, MGMT, MET, TERT, PDGFRA, CIC, PIK3CA, PTEN, ATRX
Column: 41392_2022_Article_1260.nxml--Gene
Caption: frequent primary brain tumor originating from glial cells. Based on the WHO CNS5 in 202**1**  Molecular changes in glioma and their clinical significanceIDH1/2MGMTChr 1p/19qEGFRPTENPIK3CAPIK3R1TERTCDK4/6 or CDKN2A/B or RBBRAFTP53 or MDM2 or MDM4METPDGFRAFGFRNTRK1, NTRK2 and NTRK3H3 K27Notch1NF1ATRXCICFUBP1

Paper: PMC9810702
